Paper: PMC11184902
Gene lists read by software from the paper's tables and supplementary files (Rummagene). Names were converted to human gene symbols, whatever the organism studied; row order is not kept.

Column: supp_material_dcca_bbae288.pdf-1-Gene
Genes (29): ACMSD, C1R, C1S, C3, C3orf70, CALHM5, CD2, CD3D, CD3E, CDCA2, CDH13, COXFA4L2, EBF1, EDNRA, GALNT14, GGT1, KCNE4, NNMT, PDGFRB, PNMA2, SIT1, SLC16A4, SLC28A1, STC2, TMEM176A, TMEM176B, TMEM200A, USH1C, VSIG4
